Gene lists read by software from the paper's tables and supplementary files (Rummagene). Names were converted to human gene symbols, whatever the organism studied; row order is not kept.

Genes (16): ADAMTSL4 MEGF6 ECM1 TGM2 NID1 COL18A1 FBN1 COL4A4 FRZB NID2 TIMP3 ABI3BP EFEMP1 TINAGL1 LOXL1 SERPINA1
Column: mv-v30-348.nxml-Table_1-Gene_code

Genes (15): ITGB1 GJA1 FOXE3 FTL CRYAB AQP5 HSPG2 CITED2 CRYBB2 COL4A3 AQP1 VIM CRYAA SIX3 PAX6
Column: mv-v30-348.nxml-Table_2-Gene_code

Genes (19): MMP3 RHCG CSF3 ESM1 RCSD1 FGF5 LAMC2 CDCP1 MMP9 BNC1 CXCL8 IL13RA2 MMP10 PTGS2 CXCL1 CLMP CD93 C2CD4A MMP1
Column: mv-v30-348.nxml-Table_5-Gene_code

Genes (10): IL1A CSF3 CCL2 HGF CLEC11A CXCL12 CXCL1 CSF1 CXCL8 KITLG
Column: mv-v30-348.nxml-Table_6-Gene_code

Genes (15): FOXE3 CRYAB PAX6 SFRP2 HSF4 LGSN FGFR2 CRYGD COL4A3 AQP5 HSPG2 FGFR3 CITED2 AQP1 SIX3
Column: mv-v30-348.nxml-Table_7-Gene_code

Paper: PMC11829793
